Paper: PMC10996061
Source: Rummagene, which extracts columns of genes from supplementary tables. Genes are given as human symbols even where the study used another organism, and not in the table's order.

Column: Supplementary_material-Suppl.1-s1.pdf-0-Gene_names
Genes (32): AAK1, ABI1, ABLIM1, ACAP2, AKAP13, ARHGEF18, ASAP1, CHMP2B, CLTC, CMIP, EIF5B, EPB41L3, F5, IKBKG, ITSN2, KIF1B, MADD, MAGT1, MTSS2, OGFR, PARD3, PLEKHA2, PRKCA, PRKCQ, RIN3, RNF34, SMTN, TEX2, TNS1, TPM3, TTR, WASHC2C

Column: Supplementary_material-Suppl.1-s1.pdf-1-Gene_names
Genes (28): ABI1, ABI2, ABLIM3, CBL, CCM2, CLN3, CLN6, DDX3X, DIAPH1, EIF4G3, GIT1, GP1BA, HLA-A, MFF, MGLL, MON1A, MPIG6B, PI4KB, PITPNC1, PLEKHG3, RAB11FIP3, RIPOR1, SELENOP, SPTAN1, TJP2, TMCC2, TPM1, TUBB

Column: Supplementary_material-Suppl.1-s1.pdf-2-Gene_names
Genes (33): AP3D1, ARHGAP21, ARHGEF7, ATXN2, BRAF, CCDC88A, CFHR2, DOCK10, DYRK1A, EFR3A, EPB41, FRY, GSS, INPP5F, IRAG2, KAZN, KSR1, MFSD2B, MON2, MYO18A, PPFIA1, PRICKLE2, RALGAPA1, RAPGEF2, RIPOR2, SMIM1, SPAST, SSH2, TAB2, TEPSIN, TJP2, TPM4, TSC1

Column: Supplementary_material-Suppl.1-s1.pdf-3-Gene_names
Genes (37): ABCC1, AIFM1, AMPD2, APOBR, ARHGEF2, BIRC6, CALD1, EIF2B5, GAS2L1, GBF1, GFPT1, GNAS, INF2, ITPR1, KIF2A, KRIT1, LBR, LMNA, LRBA, MARK3, MKNK1, MPRIP, MYCBP2, NBEAL2, NT5C2, PCSK9, PGM3, PPP1R3F, RAB12, RAD23A, RIPOR3, SEC16A, SLMAP, STON2, TACC3, WDR26, WDR37

Column: Supplementary_material-Suppl.1-s1.pdf-4-Gene_names
Genes (37): ABTB3, ACAD9, ACSL3, ACTN1, ADAM9, ALS2, ARFGEF2, ARHGAP21, BICD1, BLTP1, BSG, CANX, CLASP2, EIF4G1, ENSA, HNRNPA3, HSPD1, HTT, HYCC2, IGFBP3, KIAA0930, MAP4, MAP4K5, MICALL1, NEK9, NMT1, OPHN1, PKM, RALGAPB, SCFD1, SNX24, SPECC1, STMN1, SYNCRIP, TRIO, ZFYVE26, ZMYM3

Column: Supplementary_material-Suppl.1-s1.pdf-5-Gene_names
Genes (43): ADORA2A, AGFG1, AHSG, ANKRD54, CDK16, CTNND1, DBNL, DCK, DOK3, EIF4ENIF1, EML3, FGG, FLCN, LIMD1, LTBP1, MIB2, MIEF1, NAGK, OCIAD1, PIP4P2, PKD2, R3HDM2, RBM4, RPS6KA3, SAMD9, SEC31A, SEPTIN6, SLC41A3, SPP2, SRI, STARD3NL, STK24, TACC1, TBC1D1, TBC1D15, TMBIM1, TRAPPC14, TSC22D3, TSPAN32, TUBA1B, TUBA4A, ZC3HAV1, ZYX

Column: Supplementary_material-Suppl.1-s1.pdf-6-Gene_names
Genes (30): ACIN1, ARHGAP4, ARHGEF10, CALD1, CDK16, CEP170, DENND3, EBAG9, EEF1D, EIF4B, FRMD4B, GIGYF2, GPSM3, ITPRID2, MAP1A, MARK2, MTFR1L, NEXN, PDPK1, PEX16, PIKFYVE, PPP2R5D, PTK2, RASA1, REEP4, RPS6KA1, SLC2A13, TRPC6, TSC22D3, ZC3H12C

Column: Supplementary_material-Suppl.1-s1.pdf-7-Gene_names
Genes (38): ALG3, BCKDHA, CAD, CAMKK2, CDK17, CEP170, CRACD, DCP1B, DMWD, DMXL1, ERC1, GAPVD1, GRK6, GSDMD, HPS4, IGF2BP2, KLC1, LAMTOR1, MIA2, MTMR3, MYL6, MYO1C, MYO5A, NAP1L1, PACS2, PARD3, RFTN1, RPS6KC1, RTN4, SEPTIN5, SIPA1, SOS1, TAB3, TOM1L2, TUBA1B, VIPAS39, WNK1, ZC3H12C

Column: Supplementary_material-Suppl.1-s1.pdf-8-Gene_names
Genes (35): AKR7A2, ANAPC1, ARPP19, CARHSP1, CEP170, COPB2, CSNK1D, DNPH1, FLNA, HACD3, IRAG1, KLC1, MACF1, MCTP1, MVD, MYCT1, NEDD4, NF1, PDXDC1, RAB11B, RAF1, RALGAPA2, RGS14, RNF31, SIK3, SPTB, STIM1, STUB1, TMOD3, TPM1, TRPM7, TTYH3, USP10, VPS9D1, ZNF185

Column: Supplementary_material-Suppl.1-s1.pdf-9-Gene_names
Genes (41): ACTB, AP3B1, APOL1, ARHGAP25, BCAS3, BNIP2, C2CD2L, CBFB, CCS, CEP131, CMTM4, CYLD, DNM1L, FYN, IRF3, JPT1, MBP, MYL12A, MYO9B, NDE1, NHERF1, PDLIM1, PGRMC1, PHACTR2, PHKG2, PPP1R12C, PSMD11, PTPN7, QSOX1, RAB27B, RFFL, SCAMP3, SLC66A2, SNAP23, STK11, TMC6, TMEM94, TOM1L1, TRAFD1, UBE2O, UNC13D

Column: Supplementary_material-Suppl.1-s1.pdf-10-Gene_names
Genes (28): ABCC4, ADCY6, ARHGAP6, ASAP2, AXIN1, CTDSPL, CTIF, DENR, FYB1, LAT, LY75, MAP3K7, MAST4, MTSS1, NCK2, NME1-NME2, NRDC, PPP1R12A, PRKAB2, PRPSAP2, RGS10, SCAMP3, STX7, TGFB1I1, TPD52L2, TXNL1, WIPF1, ZZEF1

Column: Supplementary_material-Suppl.1-s1.pdf-11-Gene_names
Genes (35): ACSL4, ACTL6A, C6orf47, CAVIN2, CDK14, CDS2, CPNE3, FRYL, GRAP2, LRCH4, MAP3K6, NFATC1, OXSR1, PDE5A, PEX14, PLIN3, PPM1A, PPP1R3D, ROCK2, RP2, SEC22B, SEC24B, SKAP2, SLC16A7, SNN, STBD1, STK10, SVIL, TMEM63A, TOMM70, TRIM3, UBE4B, UFL1, VAMP4, VPS4B

Column: Supplementary_material-Suppl.1-s1.pdf-12-Gene_names
Genes (34): AHSG, ALDOA, APOA1, APOA4, APOB, APOE, APRT, ATP5F1B, C3, CAPN1, ENO1, F13B, FGA, FN1, FYN, GAPDH, GPX1, HSP90AA1, HSP90AB1, HSPB1, ITGA2B, ITGB3, KNG1, LYN, PDHA1, PGK1, PLEK, PLG, PNP, PPBP, SERPINC1, SLC4A1, VTN, VWF

Column: Supplementary_material-Suppl.1-s1.pdf-13-Gene_names
Genes (37): ADRA2A, ANK1, ARAF, ATP2A2, BCR, CLEC2L, CLTA, CLU, CSRP1, FER, FLNA, GP1BB, GYS1, ITIH2, LAMP2, M6PR, NCK1, NME1, PECAM1, PGAM1, PLEK, PRKACA, PRKAR1A, PRKAR2A, PRKCA, PTPRC, SELP, SLC2A3, SLC9A1, SPN, SPTB, SRC, ST6GAL1, TCP1, TMEM11, VCL, VIM

Column: Supplementary_material-Suppl.1-s1.pdf-14-Gene_names
Genes (38): ADD1, AKT2, CETN2, CFL1, CLIP1, CLIP2, EEF1B2, EPS15, FCER1G, FLNA, GRK2, HMGCL, HSPA4, IGFBP5, IL6ST, ITPKB, KCNA3, MAP2K2, MAP3K8, MPL, MSN, MTOR, MYH9, PGM1, PI4KA, PRKACB, PRKAR2B, PSMA3, SNCA, STOM, SYK, TAGLN2, TALDO1, TBXA2R, UBA1, USP8, VDAC1, YWHAE

Column: Supplementary_material-Suppl.1-s1.pdf-15-Gene_names
Genes (49): ACLY, ADAM17, ARHGDIB, ARRB1, CCZ1B, COPA, CRKL, CXCR4, DAB2, DAP, DGKG, EIF3B, EIF4A1, EMD, FXR2, GNAQ, GSK3A, HBA1, HBB, HDGF, HNRNPK, JAK3, KPNA1, MAP1B, MAP2K3, MAP2K4, MARCKSL1, NCKAP1L, NES, NUMB, P2RX1, PLA2G4A, PRRC2A, PTDSS1, RAB14, RAB1A, RAB1B, RAB7A, RAB8A, RANBP1, SULT1A1, TMSB4X, TPI1, TUBA1B, TUBA4A, USP14, UTRN, VASP, VDAC2

Column: Supplementary_material-Suppl.1-s1.pdf-16-Gene_names
Genes (36): ACACA, ANK3, ARHGAP1, ARHGAP5, BTK, CALD1, CAP1, CBX3, DMTN, EFNB1, FKBP3, FLII, LCP2, MAP4K2, MMRN1, MPP1, NEXN, NFX1, PAK2, PFKP, PLCB2, PLCB3, PRKAA1, PRKCB, PRKCD, PTPN12, PTPRJ, SLA, SLC20A2, SPTBN1, STK3, STK4, STRN3, STX4, TMEM94, USP4

Column: Supplementary_material-Suppl.1-s1.pdf-17-Gene_names
Genes (36): ARHGEF6, CKAP5, CLINT1, CTTN, FKBP8, GAPVD1, GIT2, INPP5A, IQGAP2, ITPR2, LASP1, MTM1, NFATC2, NMI, PDE3A, PDIA5, PEA15, PLEC, PPP2R5A, PRPSAP1, PTGES3, PTK2B, RAB31, RABEP1, RASA3, RIPK1, ROCK1, SCARF1, SNTB1, SNX1, SNX17, SPARCL1, SQSTM1, STK38, TRIM25, VEPH1

Column: Supplementary_material-Suppl.1-s1.pdf-18-Gene_names
Genes (35): ABCF1, ARHGAP12, ARHGAP15, CD226, CRTC2, DBN1, EXOC3L4, FGD3, GCSAML, HERC1, HS1BP3, LGALSL, LRRFIP1, LY6G6F, MAPRE2, MYLK, PCBP1, PDCD4, PLEKHO1, PPP1R7, PPP6R3, PSMF1, RTN1, SH3KBP1, SKIC2, SLC35D3, STXBP5, TAB1, TBC1D10B, TBC1D25, TJAP1, TRIP10, VAMP3, WDR44, ZYX

Column: Supplementary_material-Suppl.1-s1.pdf-19-Gene_names
Genes (27): CAMSAP1, CARMIL1, CNST, DENND2C, DENND4C, EEIG2, FAM117B, FNBP1L, KANK2, LARP1, MAP1S, PEAR1, PGM2L1, PIK3R6, RAP1GAP2, REEP3, RHBDF2, RNF123, SCYL2, SH3PXD2A, STRIP1, STXBP5, TBC1D9B, UBR4, ULK3, VPS13D, YOD1

Column: Supplementary_material-Suppl.1-s1.pdf-20-Gene_names
Genes (30): AFTPH, APOA5, ATG9A, CLASP1, CRTC3, DENND4A, FERMT3, FIP1L1, GLCCI1, HDGFL2, HUWE1, KTN1, LUZP1, MARK2, MAVS, MBOAT2, MICAL3, MTDH, PACS1, PLXDC2, RASGRP2, RETREG3, SH3BP1, SH3BP5L, SND1, SZRD1, TAOK1, TOM1L2, TTC7B, VASH1

Column: Supplementary_material-Suppl.1-s1.pdf-21-Gene_names
Genes (26): AFAP1, AFAP1L2, ARHGAP18, ATAD1, C2CD5, CCNY, CCNYL1, DENND6A, FAM89B, HOOK3, JMY, LSM14A, LSR, MICALL2, MINDY1, MINK1, PHACTR4, PROSER2, RETREG2, RFLNB, RPTOR, SAMD14, SIRT2, SMG8, SPATA2L, TC2N

Column: Supplementary_material-Suppl.1-s1.pdf-22-Gene_names
Genes (33): ANKS1A, ARHGAP45, ATL1, BAD, BICD2, CASKIN2, CCNY, CDC26, DOCK2, DOCK8, EHBP1, GOLGA5, HSPH1, INPP5D, LPIN2, MYO18A, PARD3, PIEZO1, PLEKHO2, PUM2, RB1CC1, REPS2, SEMA4D, SMCR8, SSH1, STT3B, TBC1D15, TBC1D5, TMEM40, TRAPPC12, UBASH3B, UFD1, ZNRF2

Column: Supplementary_material-Suppl.1-s1.pdf-23-Gene_names
Genes (39): AKT1S1, ANKRD27, ARAP1, ATG2B, ATG4C, BAD, DOCK7, DOK1, EIF3C, ERBIN, ESAM, F2RL3, INPP4A, LYST, MAP3K5, NAP1L4, NEK1, OPTN, PANX1, PGM2, PHKB, PIK3R4, PPP1R14A, PPP1R9B, PRG4, RAB37, RADIL, RCHY1, REPS1, RMDN3, RNF25, SORT1, SYTL4, TESK2, TNFRSF14, USP47, VCPIP1, VPS50, WRNIP1

Column: Supplementary_material-Suppl.1-s1.pdf-24-Gene_names
Genes (43): C11orf68, C19orf33, C1orf116, C1orf198, C1orf21, CRACR2A, DNAJC5, EIF2A, ESYT1, FAM234A, FRMD8, FYCO1, HYCC1, JAM3, KLC2, LAT2, MAPKAP1, MTMR12, NAP1L4, NIBAN1, OSBPL6, OSBPL8, PANK2, PBDC1, PI4K2A, PITPNM2, PKP2, PPP1R12C, PRKD2, PTDSS2, SAV1, SGPP1, SH3GL1, SHARPIN, SLK, TAOK3, TMX1, TTYH3, TUBB1, UBE2O, VAMP8, WDR13, ZDHHC5

Column: Supplementary_material-Suppl.1-s1.pdf-25-Gene_names
Genes (35): ABCB6, ACSS2, ARHGEF12, BET1L, BMP2K, CASS4, DOCK5, DUSP22, EHD1, EHD3, EXOC1, FAM120A, GPBP1L1, GPCPD1, KIF13B, KLC4, NANS, OSBPL3, PAG1, PARVB, PLEKHF2, PLXNA4, PPP1R3E, RGCC, RGS18, RTN4, SLA2, SLC24A3, STRN4, TMOD3, TOR4A, TUBB1, UCK1, VSIR, WBP1L

Column: Supplementary_material-Suppl.1-s1.pdf-26-Gene_names
Genes (25): ADD3, ANKIB1, ARHGEF12, ARMCX3, BIN2, CLIP2, DAPP1, DCTN4, EPS15L1, JCAD, LIMA1, LNPEP, MARCHF2, NCKIPSD, NSFL1C, PLXNB3, RELCH, SHROOM4, SLAIN2, STK39, STRIP2, SYNRG, TNIK, VPS51, XPR1

Column: Supplementary_material-Suppl.1-s1.pdf-27-Gene_names
Genes (29): ATP11B, ATP6V0A2, ATP8A1, CD2AP, COG5, DCAF1, DLGAP4, FHOD1, FIS1, FNDC3A, GAB2, HDAC5, IRS2, LRCH1, LRRFIP2, MAP3K2, MTMR6, PA2G4, PPME1, PRKAB1, RABGAP1, RNF11, SNX5, TLN1, TSC22D4, UBE2J1, USP15, USP24, WIPI2

Column: Supplementary_material-Suppl.1-s1.pdf-28-Gene_names
Genes (54): ABHD16A, ACAP2, ACTN1, AMPD2, ANO6, ARFGEF1, ARHGAP21, ARHGEF2, ARPC1B, BIRC6, BLTP1, CALD1, CCNY, CLASP2, CYTH2, DBNL, DOCK10, DOCK11, DPYSL2, DYNC1LI1, ECE1, EIF4G1, F11R, F5, FHOD1, HSD17B4, ILK, INF2, IRAG2, IRAK3, ITGB1, KRIT1, KSR1, MARK3, MFF, MON2, MPIG6B, MTSS2, NBEAL2, PLEKHA5, PRKCD, PRKCQ, RALGAPA1, RIPOR3, SEPTIN6, SQOR, STK24, STK26, SYNJ1, TACC3, THBS1, TNIK, WASHC2C, ZMYM3

Column: Supplementary_material-Suppl.1-s1.pdf-29-Gene_names
Genes (54): ABCC4, ACTB, ADAM10, AGAP2, AKR7A2, ARHGAP6, BNIP2, CAMK2D, CEP170, CHP1, CLDN5, CRACD, DMWD, EIF4G2, EML3, FBXL20, FRMD4B, GRK6, ICAM2, IGFBP1, INPP5D, KLC1, LRRC8D, LTBP1, MACF1, MAP1A, MARK2, MTSS1, MYCT1, MYL12A, MYO9B, NAP1L1, NCKIPSD, NEXN, NLK, PDLIM1, PGRMC2, PIP4P2, PPP1R12A, PTPN18, RASA1, SEPTIN7, SKP1, SLC12A2, SPAG9, STK26, STX7, TACC1, TBC1D1, TMOD3, TOM1L2, TUBA1B, VAV1, ZNF185

Column: Supplementary_material-Suppl.1-s1.pdf-30-Gene_names
Genes (52): ADD1, ADRA2A, ALDOA, ANK1, APOE, APP, ARAF, ARRB1, CAPN1, CAVIN2, CFL1, EEF2, FASN, FCER1G, FGA, FLNA, GAPDH, GP1BB, GRAP2, IL6ST, ITGB3, ITPKB, LIMS1, LYN, MAP2K2, MAPK1, MAPKAPK2, MSN, MTPN, MYH9, PAK4, PDE5A, PGM1, PLEK, PPBP, PRKACA, PRKACB, PRKCA, PRKCB, PRKCD, RAB8A, ROCK2, SLC2A1, SLC2A3, SLC9A1, SPN, STK10, STX11, SVIL, VASP, VCL, WDR1

Column: Supplementary_material-Suppl.1-s1.pdf-31-Gene_names
Genes (54): ACAP1, ARHGAP12, ATP7A, BTK, CAMK2G, CARMIL1, CD226, CKAP5, CLINT1, CNST, CTTN, CXCR4, CYFIP1, DAG1, DCTN2, DENND2C, DMTN, FHL1, GCSAML, HBB, IQGAP2, LARP1, LCP2, MAGED2, MAP4K2, MBOAT2, MFSD6, MOB1B, MOB3C, PACS1, PAK2, PKN1, PKN2, PRKAA1, PRKCD, PRKG1, PRPSAP1, PTP4A2, PTPN12, PURA, RAB10, RAB1A, RAB30, RAP1GAP2, RASA3, SH3PXD2A, SNTB1, SPTBN1, STK38, STK4, TWF2, UBR4, WDR44, ZYX

Column: Supplementary_material-Suppl.1-s1.pdf-32-Gene_names
Genes (51): ARHGAP18, ARHGAP45, ARHGEF12, BIN2, BORCS6, C1orf116, CASS4, CXorf38, DAAM1, DAPP1, DENND4A, EHD3, ERBIN, ESYT1, EXOC1, EXOC2, FERMT3, HUWE1, IRS2, LPIN2, LRCH1, MAPKAP1, MARK4, MICAL1, MICAL3, MICALL2, MTMR10, NAP1L4, NRBP1, PARP4, PARVB, PDLIM7, PLEKHO2, PPP1R14A, SAMD14, SLC9A9, STK39, STOML2, SYAP1, SYTL4, TLN1, TLN2, TNIK, TOR4A, TSC22D4, TUBB1, UBASH3B, UCK1, USP47, WASF2, WDR11

Column: Supplementary_material-Suppl.1-s1.pdf-33-Gene_names
Genes (48): ABLIM3, ACTB, BIN2, CAVIN2, CFL1, CORO1C, CTTN, DBI, DMTN, DOK3, DYRK1A, ERBIN, F13A1, FCER1G, FERMT3, FGG, FLNA, FYB1, FYN, G6PD, GP1BA, GSK3B, JCAD, LY6G6F, LYN, MAPK14, MRPL58, NBEAL2, NCK2, PDHA1, PLEK, PPP1R14A, PRKCD, PRKCQ, PTBP1, PTPN11, PTPN18, PTPRA, PTTG1IP, PYGL, SGTA, SKAP2, SRC, TEC, TLN1, TNIK, VASP, WAS

Column: Supplementary_material-Suppl.2-s2.xlsx-Raw_Process_Data_Details-Gene_names
Genes (1022): AAK1, ABCB6, ABCC1, ABCC4, ABCF1, ABHD16A, ABI1, ABI2, ABLIM1, ABLIM3, ABTB3, ACACA, ACAD9, ACAP1, ACAP2, ACIN1, ACLY, ACSL3, ACSL4, ACSS2, ACTB, ACTL6A, ACTN1, ADAM10, ADAM17, ADAM9, ADCY6, ADD1, ADD3, ADORA2A, ADRA2A, AFAP1, AFAP1L2, AFTPH, AGAP2, AGFG1, AHSG, AIFM1, AKAP13, AKR7A2, AKT1S1, AKT2, ALDOA, ALG3, ALS2, AMPD2, ANAPC1, ANK1, ANK3, ANKIB1, ANKRD27, ANKRD54, ANKS1A, ANO6, AP3B1, AP3D1, APOA1, APOA4, APOA5, APOB, APOBR, APOE, APOL1, APP, APRT, ARAF, ARAP1, ARFGEF1, ARFGEF2, ARHGAP1, ARHGAP12, ARHGAP15, ARHGAP18, ARHGAP21, ARHGAP25, ARHGAP4, ARHGAP45, ARHGAP5, ARHGAP6, ARHGDIB, ARHGEF10, ARHGEF12, ARHGEF18, ARHGEF2, ARHGEF6, ARHGEF7, ARMCX3, ARPC1B, ARPP19, ARRB1, ASAP1, ASAP2, ATAD1, ATG2B, ATG4C, ATG9A, ATL1, ATP11B, ATP2A2, ATP5F1B, ATP6V0A2, ATP7A, ATP8A1, ATXN2, AXIN1, BAD, BCAS3, BCKDHA, BCR, BET1L, BICD1, BICD2, BIN2, BIRC6, BLTP1, BMP2K, BNIP2, BORCS6, BRAF, BSG, BTK, C11orf68, C19orf33, C1orf116, C1orf198, C1orf21, C2CD2L, C2CD5, C3, C6orf47, CAD, CALD1, CAMK2D, CAMK2G, CAMKK2, CAMSAP1, CANX, CAP1, CAPN1, CARHSP1, CARMIL1, CASKIN2, CASS4, CAVIN2, CBFB, CBL, CBX3, CCDC88A, CCM2, CCNY, CCNYL1, CCS, CCZ1B, CD226, CD2AP, CDC26, CDK14, CDK16, CDK17, CDS2, CEP131, CEP170, CETN2, CFHR2, CFL1, CHMP2B, CHP1, CKAP5, CLASP1, CLASP2, CLDN5, CLEC2L, CLINT1, CLIP1, CLIP2, CLN3, CLN6, CLTA, CLTC, CLU, CMIP, CMTM4, CNST, COG5, COPA, COPB2, CORO1C, CPNE3, CRACD, CRACR2A, CRKL, CRTC2, CRTC3, CSNK1D, CSRP1, CTDSPL, CTIF, CTNND1, CTTN, CXCR4, CXorf38, CYFIP1, CYLD, CYTH2, DAAM1, DAB2, DAG1, DAP, DAPP1, DBI, DBN1, DBNL, DCAF1, DCK, DCP1B, DCTN2, DCTN4, DDX3X, DENND2C, DENND3, DENND4A, DENND4C, DENND6A, DENR, DGKG, DIAPH1, DLGAP4, DMTN, DMWD, DMXL1, DNAJC5, DNM1L, DNPH1, DOCK10, DOCK11, DOCK2, DOCK5, DOCK7, DOCK8, DOK1, DOK3, DPYSL2, DUSP22, DYNC1LI1, DYRK1A, EBAG9, ECE1, EEF1B2, EEF1D, EEF2, EEIG2, EFNB1, EFR3A, EHBP1, EHD1, EHD3, EIF2A, EIF2B5, EIF3B, EIF3C, EIF4A1, EIF4B, EIF4ENIF1, EIF4G1, EIF4G2, EIF4G3, EIF5B, EMD, EML3, ENO1, ENSA, EPB41, EPB41L3, EPS15, EPS15L1, ERBIN, ERC1, ESAM, ESYT1, EXOC1, EXOC2, EXOC3L4, F11R, F13A1, F13B, F2RL3, F5, FAM117B, FAM120A, FAM234A, FAM89B, FASN, FBXL20, FCER1G, FER, FERMT3, FGA, FGD3, FGG, FHL1, FHOD1, FIP1L1, FIS1, FKBP3, FKBP8, FLCN, FLII, FLNA, FN1, FNBP1L, FNDC3A, FRMD4B, FRMD8, FRY, FRYL, FXR2, FYB1, FYCO1, FYN, G6PD, GAB2, GAPDH, GAPVD1, GAS2L1, GBF1, GCSAML, GFPT1, GIGYF2, GIT1, GIT2, GLCCI1, GNAQ, GNAS, GOLGA5, GP1BA, GP1BB, GPBP1L1, GPCPD1, GPSM3, GPX1, GRAP2, GRK2, GRK6, GSDMD, GSK3A, GSK3B, GSS, GYS1, HACD3, HBA1, HBB, HDAC5, HDGF, HDGFL2, HERC1, HLA-A, HMGCL, HNRNPA3, HNRNPK, HOOK3, HPS4, HS1BP3, HSD17B4, HSP90AA1, HSP90AB1, HSPA4, HSPB1, HSPD1, HSPH1, HTT, HUWE1, HYCC1, HYCC2, ICAM2, IGF2BP2, IGFBP1, IGFBP3, IGFBP5, IKBKG, IL6ST, ILK, INF2, INPP4A, INPP5A, INPP5D, INPP5F, IQGAP2, IRAG1, IRAG2, IRAK3, IRF3, IRS2, ITGA2B, ITGB1, ITGB3, ITIH2, ITPKB, ITPR1, ITPR2, ITPRID2, ITSN2, JAK3, JAM3, JCAD, JMY, JPT1, KANK2, KAZN, KCNA3, KIAA0930, KIF13B, KIF1B, KIF2A, KLC1, KLC2, KLC4, KNG1, KPNA1, KRIT1, KSR1, KTN1, LAMP2, LAMTOR1, LARP1, LASP1, LAT, LAT2, LBR, LCP2, LGALSL, LIMA1, LIMD1, LIMS1, LMNA, LNPEP, LPIN2, LRBA, LRCH1, LRCH4, LRRC8D, LRRFIP1, LRRFIP2, LSM14A, LSR, LTBP1, LUZP1, LY6G6F, LY75, LYN, LYST, M6PR, MACF1, MADD, MAGED2, MAGT1, MAP1A, MAP1B, MAP1S, MAP2K2, MAP2K3, MAP2K4, MAP3K2, MAP3K5, MAP3K6, MAP3K7, MAP3K8, MAP4, MAP4K2, MAP4K5, MAPK1, MAPK14, MAPKAP1, MAPKAPK2, MAPRE2, MARCHF2, MARCKSL1, MARK2, MARK3, MARK4, MAST4, MAVS, MBOAT2, MBP, MCTP1, MFF, MFSD2B, MFSD6, MGLL, MIA2, MIB2, MICAL1, MICAL3, MICALL1, MICALL2, MIEF1, MINDY1, MINK1, MKNK1, MMRN1, MOB1B, MOB3C, MON1A, MON2, MPIG6B, MPL, MPP1, MPRIP, MRPL58, MSN, MTDH, MTFR1L, MTM1, MTMR10, MTMR12, MTMR3, MTMR6, MTOR, MTPN, MTSS1, MTSS2, MVD, MYCBP2, MYCT1, MYH9, MYL12A, MYL6, MYLK, MYO18A, MYO1C, MYO5A, MYO9B, NAGK, NANS, NAP1L1, NAP1L4, NBEAL2, NCK1, NCK2, NCKAP1L, NCKIPSD, NDE1, NEDD4, NEK1, NEK9, NES, NEXN, NF1, NFATC1, NFATC2, NFX1, NHERF1, NIBAN1, NLK, NME1, NME1-NME2, NMI, NMT1, NRBP1, NRDC, NSFL1C, NT5C2, NUMB, OCIAD1, OGFR, OPHN1, OPTN, OSBPL3, OSBPL6, OSBPL8, OXSR1, P2RX1, PA2G4, PACS1, PACS2, PAG1, PAK2, PAK4, PANK2, PANX1, PARD3, PARP4, PARVB, PBDC1, PCBP1, PCSK9, PDCD4, PDE3A, PDE5A, PDHA1, PDIA5, PDLIM1, PDLIM7, PDPK1, PDXDC1, PEA15, PEAR1, PECAM1, PEX14, PEX16, PFKP, PGAM1, PGK1, PGM1, PGM2, PGM2L1, PGM3, PGRMC1, PGRMC2, PHACTR2, PHACTR4, PHKB, PHKG2, PI4K2A, PI4KA, PI4KB, PIEZO1, PIK3R4, PIK3R6, PIKFYVE, PIP4P2, PITPNC1, PITPNM2, PKD2, PKM, PKN1, PKN2, PKP2, PLA2G4A, PLCB2, PLCB3, PLEC, PLEK, PLEKHA2, PLEKHA5, PLEKHF2, PLEKHG3, PLEKHO1, PLEKHO2, PLG, PLIN3, PLXDC2, PLXNA4, PLXNB3, PNP, PPBP, PPFIA1, PPM1A, PPME1, PPP1R12A, PPP1R12C, PPP1R14A, PPP1R3D, PPP1R3E, PPP1R3F, PPP1R7, PPP1R9B, PPP2R5A, PPP2R5D, PPP6R3, PRG4, PRICKLE2, PRKAA1, PRKAB1, PRKAB2, PRKACA, PRKACB, PRKAR1A, PRKAR2A, PRKAR2B, PRKCA, PRKCB, PRKCD, PRKCQ, PRKD2, PRKG1, PROSER2, PRPSAP1, PRPSAP2, PRRC2A, PSMA3, PSMD11, PSMF1, PTBP1, PTDSS1, PTDSS2, PTGES3, PTK2, PTK2B, PTP4A2, PTPN11, PTPN12, PTPN18, PTPN7, PTPRA, PTPRC, PTPRJ, PTTG1IP, PUM2, PURA, PYGL, QSOX1, R3HDM2, RAB10, RAB11B, RAB11FIP3, RAB12, RAB14, RAB1A, RAB1B, RAB27B, RAB30, RAB31, RAB37, RAB7A, RAB8A, RABEP1, RABGAP1, RAD23A, RADIL, RAF1, RALGAPA1, RALGAPA2, RALGAPB, RANBP1, RAP1GAP2, RAPGEF2, RASA1, RASA3, RASGRP2, RB1CC1, RBM4, RCHY1, REEP3, REEP4, RELCH, REPS1, REPS2, RETREG2, RETREG3, RFFL, RFLNB, RFTN1, RGCC, RGS10, RGS14, RGS18, RHBDF2, RIN3, RIPK1, RIPOR1, RIPOR2, RIPOR3, RMDN3, RNF11, RNF123, RNF25, RNF31, RNF34, ROCK1, ROCK2, RP2, RPS6KA1, RPS6KA3, RPS6KC1, RPTOR, RTN1, RTN4, SAMD14, SAMD9, SAV1, SCAMP3, SCARF1, SCFD1, SCYL2, SEC16A, SEC22B, SEC24B, SEC31A, SELENOP, SELP, SEMA4D, SEPTIN5, SEPTIN6, SEPTIN7, SERPINC1, SGPP1, SGTA, SH3BP1, SH3BP5L, SH3GL1, SH3KBP1, SH3PXD2A, SHARPIN, SHROOM4, SIK3, SIPA1, SIRT2, SKAP2, SKIC2, SKP1, SLA, SLA2, SLAIN2, SLC12A2, SLC16A7, SLC20A2, SLC24A3, SLC2A1, SLC2A13, SLC2A3, SLC35D3, SLC41A3, SLC4A1, SLC66A2, SLC9A1, SLC9A9, SLK, SLMAP, SMCR8, SMG8, SMIM1, SMTN, SNAP23, SNCA, SND1, SNN, SNTB1, SNX1, SNX17, SNX24, SNX5, SORT1, SOS1, SPAG9, SPARCL1, SPAST, SPATA2L, SPECC1, SPN, SPP2, SPTAN1, SPTB, SPTBN1, SQOR, SQSTM1, SRC, SRI, SSH1, SSH2, ST6GAL1, STARD3NL, STBD1, STIM1, STK10, STK11, STK24, STK26, STK3, STK38, STK39, STK4, STMN1, STOM, STOML2, STON2, STRIP1, STRIP2, STRN3, STRN4, STT3B, STUB1, STX11, STX4, STX7, STXBP5, SULT1A1, SVIL, SYAP1, SYK, SYNCRIP, SYNJ1, SYNRG, SYTL4, SZRD1, TAB1, TAB2, TAB3, TACC1, TACC3, TAGLN2, TALDO1, TAOK1, TAOK3, TBC1D1, TBC1D10B, TBC1D15, TBC1D25, TBC1D5, TBC1D9B, TBXA2R, TC2N, TCP1, TEC, TEPSIN, TESK2, TEX2, TGFB1I1, THBS1, TJAP1, TJP2, TLN1, TLN2, TMBIM1, TMC6, TMCC2, TMEM11, TMEM40, TMEM63A, TMEM94, TMOD3, TMSB4X, TMX1, TNFRSF14, TNIK, TNS1, TOM1L1, TOM1L2, TOMM70, TOR4A, TPD52L2, TPI1, TPM1, TPM3, TPM4, TRAFD1, TRAPPC12, TRAPPC14, TRIM25, TRIM3, TRIO, TRIP10, TRPC6, TRPM7, TSC1, TSC22D3, TSC22D4, TSPAN32, TTC7B, TTR, TTYH3, TUBA1B, TUBA4A, TUBB, TUBB1, TWF2, TXNL1, UBA1, UBASH3B, UBE2J1, UBE2O, UBE4B, UBR4, UCK1, UFD1, UFL1, ULK3, UNC13D, USP10, USP14, USP15, USP24, USP4, USP47, USP8, UTRN, VAMP3, VAMP4, VAMP8, VASH1, VASP, VAV1, VCL, VCPIP1, VDAC1, VDAC2, VEPH1, VIM, VIPAS39, VPS13D, VPS4B, VPS50, VPS51, VPS9D1, VSIR, VTN, VWF, WAS, WASF2, WASHC2C, WBP1L, WDR1, WDR11, WDR13, WDR26, WDR37, WDR44, WIPF1, WIPI2, WNK1, WRNIP1, XPR1, YOD1, YWHAE, ZC3H12C, ZC3HAV1, ZDHHC5, ZFYVE26, ZMYM3, ZNF185, ZNRF2, ZYX, ZZEF1
